Source: Rummagene, which extracts columns of genes from supplementary tables. Genes are given as human symbols even where the study used another organism, and not in the table's order.

Genes (16): LZTFL1 LRIT3 GPR179 TMEM237 BLOC1S3 TSPAN12 PLA2G5 NMNAT1 ADAMTS18 CFH ABHD12 HARS1 ZNF644 WDR19 OFD1 RAB28
Column: gm488.nxml--Disease
Caption: candidate genes in the critical linked region. However, small pedigrees and simplex cases (Box **1**)  List of novel genes identified in retinal and macular degeneration using next-generation sequencing approachesRetinitis pigmentosa (RP)RecessiveNMNAT1LRIT3WDR19ZNF644LZTFL1ZNF423 and CEP164HARSPLA2G5RAB28ADAMTS18RP, cone-rod dystrophyCFHDominantABHD12GPR179OFD1TMEM237TSPAN12Retinal- renal ciliopathyRP

Paper: PMC4066589
